Source: Rummagene, which extracts columns of genes from supplementary tables. Genes are given as human symbols even where the study used another organism, and not in the table's order.

Genes (35): HAUS4, EFEMP2, CCN4, TRMT2A, FAM184A, NTAN1, AP4B1, MEMO1, NRG2, BCAT1, ENPP7, MCF2L, PCLO, DNAAF2, ASXL1, FLOT1, HHEX, SFXN3, FAT2, THBS4, ARID4A, MAP1B, RAB29, GSE1, SPTBN1, BCOR, MTDH, VCP, ZNF35, ZBED1, TRPA1, MAP2, IFIT1, MACF1, BAZ1B
Column: v1.xml-Table_1-Protein

Paper: PMC3638858
